Paper: PMC7065260
Source: Rummagene, which extracts columns of genes from supplementary tables. Genes are given as human symbols even where the study used another organism, and not in the table's order.

Column: fgene-11-00163.nxml--Nearest_gene
Caption: the MLM identified 15 SNPs as having genome-wide suggestive effects on 11 serum traits (**Table 2**)  SNPs identified to have genome-wide suggestive effects on serum biochemical traits in Holstein cattle using a mixed-effect linear model–BREPAPPAOPN5LOC104974701ZGRF1PRSS23LOC101903458SPTLC2LOC107132468
Genes (6): BABAM2, OPN5, PAPPA, PRSS23, SPTLC2, ZGRF1
